Paper: PMC8369001 (part 2 of 2)
Gene lists read by software from the paper's tables and supplementary files (Rummagene). Names were converted to human gene symbols, whatever the organism studied; row order is not kept.

Column: mmc2.xlsx-14_CNLOH_exprs_signif_pairs-Supplementary_tabe_14_CNLOH_expression_significant_pairs
Caption: Supplementary data 2
Genes (7): CDH1, PTCH1, CTNNA1, CDKN2A, RBL2, FANCA, BRCA1

Column: mmc2.xlsx-14_CNLOH_exprs_signif_pairs-Unnamed_1
Caption: Supplementary data 2
Genes (31): IVD, PPM1A, MAPT, F2RL2, BAG1, RPS6, RPL13, SKP1, GCSH, LTC4S, AQP7, CA12, SLC22A5, PSMB10, DPP8, CDH5, TAT, AOC3, COX4I1, MAP3K1, CAST, HINT1, CDK10, APH1B, LCMT2, DHRS3, CYBA, CSNK1A1, RAB11A, ACBD4, CES1

Column: mmc2.xlsx-15_cells_dependency_test-Unnamed_1
Caption: Supplementary data 2
Genes (1947): ACOT13, DCXR, ALDH9A1, PKN2, SLC16A4, MDH1, EEF1A1, TRPM5, ITGA4, SYK, CACNG1, STAT4, EPHA7, GJA10, SAR1B, TXNDC12, APCS, SIRT6, ERN1, ELOVL4, DRD3, CPD, ADCY1, TLR4, F5, DIO1, TYMP, SLC12A1, MCCC2, TCF7L2, NFE2L1, IPO7, SGPP1, TRAPPC6A, DLAT, BDH1, PSMB3, PSMD1, NDUFB6, COL2A1, SMPD1, TUBE1, NAGS, GSTO1, MAPK7, CA11, ADAM17, TRPC7, CD247, FKBP15, CSNK1E, PLCD1, BCAT1, SLC25A20, BHMT2, SLC2A5, CLCA1, GRIA4, NRAS, MS4A1, PSME3, UQCRH, KRT8, DCPS, MMP11, CSK, SLC6A2, PROKR1, ENPP1, CXCL12, PLA2G1B, PVR, TOMM40, CCR7, RORA, TIGD1, CAD, ATP4A, AKT1S1, AMT, PPT1, PNPO, NPR2, MMP13, CALCRL, PRKCZ, HEXB, CA10, ADRA1B, ARF4, BIRC2, MMP26, PI4K2A, TRAPPC1, CHRNA7, MAP3K7, DSCAM, CTSF, MYLK, ALDH7A1, PRKCG, MTHFR, FPR3, PFKFB4, PLA2G4A, KCNN4, LPAR3, GLP2R, COMTD1, PSMB4, TRPV1, IFNA1, CAMK4, ZEB1, GPX3, KCNC2, RPL15, PDGFD, CDC42, HADHA, ALDH18A1, TUBD1, EPHX1, ITGA2B, UGT1A3, AOX1, CAMK1D, APOA1, TUBA1B, PAH, CD2, GANAB, RPS6KA1, ADCY2, POLE, ANXA11, BRPF1, IPO4, TNNI2, UTS2R, CA9, NFKBIA, B4GALT3, LCN2, FCGR3B, ADAM10, SEC14L2, CCL8, FADS2, SPINK6, S1PR3, CD37, GOT1, PRMT3, CDK15, CD1A, PSMD5, JAK1, NR3C1, GLRX2, GMDS, CDK3, ADM, OXTR, COX6B1, IL4, IRGC, PTDSS2, SPARC, METAP2, UGT1A8, AQP6, SLC16A1, SLC38A4, EPHA2, TUBG1, AKT3, FRK, TLR5, CRYBB1, SLC2A4, TACR1, TEP1, AOC3, CNGA3, MAP3K2, SLC25A18, DDX6, NR2C2, HCRTR1, IMPG2, GJC1, HGS, AS3MT, FBP1, GGCX, ULK3, KCNJ13, SCLY, S1PR1, ABI1, BMP10, SEPSECS, KCNT1, HMMR, MST1R, TRPC6, PYCR1, SLC25A2, MYL6B, SLC8A1, SLC6A9, RPTOR, GABRR1, LPAR1, AKR1C3, SMPD4, GRIK5, MMP27, SCN2B, APH1B, SMPD3, MAPKAP1, S100A2, TARS2, GPT, SLC31A1, RXFP3, AQP5, CDK7, HNMT, PSME4, RUNX1, STAT3, PDCD4, PGGT1B, FAAH, MAPKAPK5, UBE2D2, DCN, IGF1, CCL3, KCNH3, ACAT1, GLUL, NMBR, ACO2, DHFR, ITGB3, ACADM, RSF1, AMY1A, AK1, C5, GPX8, PIK3C2B, PLA2G2D, CD86, MMACHC, PSMA2, SPIRE2, MMP10, APOH, PYCR2, KLK6, GNPDA1, NR1H4, MAPKAPK3, MAPK12, AQP7, FOLH1, PARP3, TOP2B, NCF4, LRP2, PRKD3, PDE10A, CCRL2, ELSPBP1, ALAD, SOAT2, DHRS4, CPT2, IPO13, UGT1A9, GPR63, HLA-DQA1, CHRNE, PRKAB2, TAS1R2, GLRX, CSAD, CDK4, FDPS, APRT, FASTKD3, MTHFD2, NPEPPS, NME1, AQP2, CTSB, HCN3, NMT2, CHRM4, TAAR1, RPL13, SSTR1, ATP8A1, RYR3, MMP7, SLC3A1, ARPC5, FMO1, ARF6, DBI, MTAP, STMN1, GBA1, UGDH, PSMD7, CSNK1G1, DGAT1, DHCR7, DPEP1, CNR2, ITGAV, PBK, DBH, ITGB5, PIM3, PSMD14, AMY2B, ARPC3, APOA4, GSTM1, SLC6A7, LHCGR, TNFRSF1B, CHRNA9, PLD2, HSD17B2, KAT2B, ADORA2A, BTRC, PRKCE, GALR3, SGPL1, HIF1AN, CYP17A1, PLA2G6, CYP2C18, ACVR1B, PDK2, FTH1, PDXP, PIK3C2A, CYB5R2, EP300, CBS, JAK2, POMC, GPT2, GSTP1, C5AR1, ASIC1, FGF4, NGFR, NDUFS8, GLDN, ARPC4, CANT1, TGFB1, MYH14, IFNG, AQP3, SPHK1, MTOR, FFAR2, ANXA1, ALK, MAPK6, SLC22A8, DLL4, CATSPER3, SLC36A1, DGAT2, QPCT, CLK3, TRDMT1, ALDH4A1, MAP2K5, GPR35, ABCA1, GAD1, ATP1A1, SCN4B, HABP4, BRD3, MAPT, PML, ANG, ACTR3, KLK7, CRY1, LPA, PI4K2B, ECHS1, CYC1, CBLC, P4HA2, TPH2, PDE1A, SLC22A4, TNK2, CCR3, CYP4A11, SCN11A, NUCLEOLIN, CYB5R4, C4A, CLCN6, CD55, PGM1, HDAC1, KCNH5, PTGER3, PRKCQ, HDC, FST, PCMT1, RPL11, HMGCR, PADI2, MSH3, PRSS3, UGT3A1, TRPM3, NDUFS5, ME3, RGS4, MIP, LEPR, MASP2, LDHAL6A, IMPDH2, NOS1AP, PFAS, CKS1B, COX5A, LTB4R, ASPA, PSMD4, NT5C2, KCNK2, PFN1, ERBB2, PRLR, PRKAR1A, UBB, UGT1A5, APH1A, HTR2B, LIPF, SLC22A3, NDUFA8, PANX3, OGDH, PADI1, SLC22A11, HVCN1, CYP2C19, CDK9, CD276, S100A7, FCGR2A, CCL11, MKI67, HAO2, GSR, ADK, GPR88, PRKAB1, CA7, NDUFS2, IL10RB, KCNA7, TPH1, AMBP, ABCC3, PPIF, ALOX15, FYN, PARK7, ZAP70, APOC3, SLC25A10, SIRT1, SGK1, KCNH6, SRD5A1, TGFBR3, S100A1, RPL23A, PRODH, PNLIP, CYP1B1, PPP1CC, TYR, SOAT1, CATSPER2, PIPOX, GPD1, EGLN3, CBR3, GPA33, IFNAR1, DDAH1, NAGA, COXFA4L2, CS, PHOSPHO1, CACNB2, IL1R1, ALDH2, GABBR1, HRH1, HPN, CYTH2, PDE3B, HTR7, HTR6, ADRA2A, C1QA, CSF3, CARTPT, SMG6, GRIK3, RETSAT, CD3D, SPTLC1, CACNA2D3, GFRA1, SFRP5, RDH14, RFC1, TSPO, SBF2, TUB, GPR39, ACE, FPGS, VCP, ENG, SLC12A4, HSPA8, XRCC4, LALBA, FMO3, ACP1, STK39, WRAP53, TXNRD2, KAT2A, TRPM1, PLCL1, NDUFC2, ALDH3B2, TRAPPC4, PRMT1, RXRG, PKLR, NR1D1, SLC22A2, GLDC, GRIK1, MMP17, RRM2, CDH5, OAZ2, PPP2R1A, ODC1, KCNA10, NPPA, RPL10L, OAS1, NLRP1, KCNK18, GCLM, INSIG2, PTPRD, CCR10, PDE2A, TAFA5, PRDX5, IARS1, ACP2, ANXA2, HK1, TUSC2, SCN1B, NQO1, HSD17B6, SLC5A7, SLC6A4, CAMP, RTCB, CPT1A, ISG20, APOA5, SLC25A1, F13A1, PRKCH, GSN, MDM2, AVPR1B, GABRG2, CNTFR, PSMC5, GFUS, CD38, ACADS, SLC5A1, CTSG, SIRT3, HCRT, EPRS1, BLVRA, SUCLG1, CELA1, BRDT, LCT, INS, IL23A, PSMD12, PIK3CD, PPP3R1, COX7A1, SULT2A1, FASN, GSTM3, SOD1, WEE1, ACOX1, MYD88, SLC5A8, KCNJ5, TH, PTGES3, DRD1, SOD2, SNRPA, NAGK, PPP1R1B, XBP1, ITGA5, CTSD, KRT6A, APOE, BST1, ATP2A3, OXER1, MSTN, FPR1, VDAC1, CATSPER4, HTR1E, TK1, CHRM1, RPL26L1, RAMP2, PLOD1, PANX1, LGSN, MMP8, BAAT, RND3, MAPKAPK2, LGALS7, SCN3A, AMHR2, HLA-DQA2, GALNS, NSF, HARS1, KDM1A, AKR1C4, AK2, XCR1, TPP1, CTSK, CEACAM3, PLEKHA1, APLNR, LTA4H, SLC5A3, CCNE1, CYP2A6, PPP2CA, RORC, TK2, SRR, MCHR1, SLC15A2, FABP6, SFTPA1, FUBP1, SLC16A6, KLK1, PLEKHA4, NTSR2, HMBS, NFKB2, ACYP2, UROD, TPO, CACNG2, KCNC3, FDFT1, OAT, AGXT2, SLC9A1, SEC14L4, SLC1A7, LDHC, SLC12A3, B4GALT2, CHRM5, CD47, CASP7, CFL1, APOC1, BLVRB, NDUFA10, GJA8, ESRRA, PTPRC, KCNN2, NDUFA6, SERPINF2, SLC7A8, RABGGTB, SLC18A3, DMPK, CYP27B1, TRPV2, PPP3CC, CEACAM1, PTPRE, VAMP2, MAP1A, IL1A, TNNI3, NUBPL, MAT2A, MPI, SLC22A5, SLC16A7, GPI, PTK2B, ETNK2, TNFRSF9, PSMC6, NTRK1, MERTK, SLC1A1, RYR2, MMAB, MR1, CCR1, GSK3B, ACY3, CA5A, RAPGEF4, EPHX2, S100A12, SERPINB6, KIF2C, EDAR, DPP4, PTPN4, IL18, ARID5B, MMP19, H6PD, DHRS3, MPL, LTF, SLC7A2, NNMT, KYNU, CDK12, PAM, GPR75, ETS2, GADL1, EIF2AK2, PSMB10, LDHA, KDM2A, GLUD1, UNG, ALDH3A2, IKBKE, MRGPRX1, FCGR1A, TUBB3, VDR, VCAN, GJA5, SZRD1, AGXT, KCNK12, RAD51, VEGFB, BDNF, NME2, SLC5A4, SCN8A, LARS1, ALDH1B1, S100A11, GRM1, DNMT3A, SIRT7, IGFBP3, GUCY1A2, NCSTN, KCNT2, P4HTM, PDE8B, KRTAP5-2, TRPM4, ADORA1, SLC19A3, BCR, PADI4, FCER1G, PCBD1, CAMLG, AMACR, HABP2, SCN5A, JUN, CYB5R3, UGT1A6, BIRC5, FFAR4, LDHAL6B, CYP2E1, LAYN, INCENP, MOB3B, CCKBR, HDAC11, FTCD, PNMT, KCNJ4, TNFRSF10A, GLTP, ALDH1A1, PDE11A, AKT2, SKP1, DLG4, PRKACB, AMY2A, PPIG, CSNK1D, ACVR1, GLS2, HLA-A, SIGLEC7, CNTF, SELL, CHIT1, NEFM, CSF3R, MADD, LTC4S, CDC7, SPHK2, HSD17B1, DYRK1A, AXL, PPP2CB, NOD2, EIF4EBP2, ITPKC, AKR1C1, HSD3B2, IL2RA, BIRC3, GNB1, CDK2, HTR3A, RPL13A, TOP2A, B3GAT1, PLA2G2E, CASP9, UGCG, CEL, ARSA, PPM1A, PSAP, MMP20, DPYD, DDIT4, NDUFV1, ALDH1L1, PSMC4, CRP, NID1, XRCC1, CHD1, SLC38A1, NDUFS4, HMGCL, NPM1, S100A4, RET, GJB3, CD33, KCNQ1, MVK, CKMT2, RHOB, DPP8, PPIC, DARS2, SLC25A12, PDE7B, PRKAA2, RRM1, LSS, RAN, PARP15, TAT, BAZ2B, CD22, PPP1CA, LARS2, MAP2K6, KCNMB1, CDK1, MIF, SCN3B, IL6R, DAPK1, CTNS, GPRC6A, SLC1A2, TIMP3, CCR8, IL7R, F3, NDUFV3, SPR, PARP2, ITGB6, PPIB, ADRB2, ABCG1, ADRA1A, CAPN1, VTN, ABCC8, PGD, SIK3, GNLY, PPP1R13L, RNASE1, GBP6, FASLG, TNFRSF10B, RABGGTA, GRIK2, TST, GRK5, MPO, ZBTB4, B3GAT3, TERT, QDPR, HLCS, GABBR2, SCNN1D, SLC39A14, CSNK1A1, GPR84, KRT7, PNP, AQP10, NR1D2, ESRRG, UBC, BPHL, CDK10, MED1, FFAR1, S100B, KCNJ12, TPPP, ALOX5, MAP2K4, RAB5A, CACNA1G, TACSTD2, CTSS, CD28, RPSA, NADSYN1, SDS, HDAC7, STAB2, CASP1, KRT12, OPRM1, TACR2, GFRA2, UGT1A4, ACTR2, SLIT1, LIPT1, SPTA1, FCGR2B, MBLAC2, IFNL3, MAPK9, PC, WWOX, UAP1, MAT1A, TFPI, CRYZ, GRM7, GCAT, ORM1, SCYL1, CACNA1D, CCNG1, PIK3R1, FGFR2, SLC12A6, RDH5, ADORA2B, GJB7, NDST1, B2M, STAT5B, CYP26B1, SCN4A, SUOX, MAS1, IL13, SLC38A2, MTF1, LGALS3, IPO9, P2RY2, IFNGR2, HIF1A, PAFAH1B3, NQO2, GATA4, IFNGR1, ATP2A2, KCNQ5, SLC22A16, SLC16A8, GRIK4, IRAK4, UBR4, CCND1, EPX, CALCB, CETP, PDK1, CCL5, CYP19A1, GJB5, TNFRSF18, RHOA, ACAT2, GALR2, CAST, PISD, RORB, SLC12A2, MAP2K1, PSMA5, ROS1, MAP3K1, KCNQ4, PDC, HLA-DRB1, ACVRL1, RICTOR, ABCB11, TUBB2A, SCMH1, SLC52A2, KLK3, FAH, CD3G, DUT, DGKD, YEATS4, RPL37, SLC44A1, EXTL2, CCN2, PCYT1A, PDXK, P4HA1, GANC, IL24, SFTPD, LIG3, CYP26C1, CLK1, ASRGL1, CCR4, RFK, CAMK1G, HDAC3, CXCR5, GSTO2, CCT3, ATOX1, OGFOD1, PSMB5, SLC15A4, MMP1, NDUFA3, PHYH, CACNB1, IL5RA, HTR1D, UPP2, CD14, ME1, EPAS1, ACTA1, SPTBN1, NAPRT, NR1I3, KCNJ11, AKR1A1, C1QB, CAPN10, RBMS3, PIK3R5, KRTAP5-3, SULT1C4, PRMT6, RRAS2, RDH13, SHMT1, SCGB3A1, PREP, PRDX6, LGALS1, MVD, TNFRSF13B, CDK5R1, GRM2, STAT1, ART1, KCNH1, NISCH, PITPNA, ACY1, DDIT3, GAST, ABL2, SLC13A2, P4HB, HSD17B3, HSPG2, ABCA4, GALNT14, TYRO3, CCR6, SIAH1, DHRS4L2, CLCNKA, MTFMT, PLCG2, CD248, TNFRSF8, PYGL, SLC28A1, GABRA6, SSTR2, NDUFS3, MAPK1, ACADSB, NT5E, CACNB3, GRIN2C, ADD1, ISG15, AANAT, ACCS, HLA-DQB1, NAIP, CACNA1S, GALK1, SLC5A6, B4GALT4, COX7C, IL2RB, RCVRN, POLE4, HSPA5, DAGLA, MB, COL1A1, MMP28, NPPB, ECE1, HRAS, TMCO6, SIGMAR1, RYR1, KCND3, MMP15, SCN10A, FADS1, AGRP, BIRC6, MCHR2, CD274, DTYMK, PTH1R, SCN9A, ERBB3, CALY, MMP21, HAPLN1, TNFRSF13C, GRIN3A, CES2, THNSL1, NMUR2, KCNMB4, GRIN2D, RARA, THRB, IL25, GNAT1, FLT4, AK8, TLR9, SLC36A2, IFIT1, NTRK2, CACNB4, DUSP6, CEACAM5, RBP3, VIPR1, SLK, GAD2, SH2B3, NDUFA2, RARB, UPP1, GPR32, MCL1, PDF, LRRK2, ITGA1, DHRS11, IL17B, TNFRSF4, POLE2, RAC2, ITPKA, CYP11A1, SLC22A12, TFF2, TUBB2B, CYB5R1, AVPR1A, RUSC1, TUBA8, RPL8, IL10, ADAM28, REN, MTNR1B, EPHB2, CTRB1, NAE1, CARS1, CATSPER1, PSMB2, SELE, PCSK9, RXFP4, CSF1R, HS3ST1, SLCO2B1, GSTM4, PSENEN, ABCC2, MCFD2, CYBA, GLYATL2, ALDOB, PLG, LTB4R2, GSTM2, HDAC4, GLS, PADI3, GNRH1, GDNF, COX5B, ARG1, PTH, NDUFS6, ABCA5, DGKA, SAA1, NPR3, MC1R, SLC22A6, ACKR3, F2RL2, SHBG, MKNK1, MCOLN3, HSD11B1, CACNA2D2, GLIPR1, CD44, CSF2, SLC23A1, HSD17B7, EPB41, PSMD3, GRID1, SLC1A4, KCNJ1, PICK1, PTGFR, SLC2A1, SLC1A5, ASGR2, IL1B, GP6, F2R, LIPE, DHODH, HSD17B4, FFAR3, KCNJ10, MAP3K8, ESR2, PCSK1, FBP2, SLC15A3, PSAT1, SLC12A7, IGF2, HDAC10, UGT1A7, IGF2R, PSMC3, NOS2, SCTR, PROC, HSF1, UCK2, RSL24D1, DRD5, ITGB4, IARS2, FPR2, RPL3, BLMH, KCNA3, APEX1, FDX1, DARS1, LCTL, CYP2B6, NEK2, GALE, GRM5, ARL1, HK2, TNFRSF25, SLC19A2, AQP9, PIGF, SAG, PTGDR, KCNC1, ATP6V1A, CXCR4, BCL2L2, TXNRD1, MRGPRX2, CD52, RIT1, PRKD2, SERPING1, CHRM3, SLCO4C1, ASIC2, WARS2, CDA, EGLN2, GABRB2, CASR, SPECC1L, GABRP, GLYATL1, GGT1, SMYD3, OXCT2, DRD4, NPR1, NPFFR1, BCAT2, TEK, USP1, MGAT1, SULT2B1, PRG2, PRKG1, ARL5A, CLCNKB, NFE2L2, SCARB1, PSME2, PLA2G2A, BHMT, COMT, AURKC, CYP2J2, VDAC2, IL9, PLA2G5, FARS2, RAB11A, SLC6A11, UQCRFS1, DDC, NRP1, TRPV3, SLAMF7, HMOX1, KLC3, SLC29A2, SLC16A3, PGLYRP3, GPX1, PRKD1, F2RL1, GAPDHS, CLU, RPL23, CHRNB2, GSK3A, AKR1C2, CTH, ARMS2, KCNJ14, S100A13, SERPINF1, TTK, MMP14, NR1I2, HAL, DNTT, PTGR1, ACTG1, SDSL, CYP1A1, GPX7, VCAM1, SST, DDR2, CANX, SMYD2, GGPS1, SLC16A5, CSNK1G3, ARVCF, KIF11, SNX3, BACE2, SLC18A2, PGR, LGALS2, HSP90B1, RGS2, ALPL, GART, UQCRQ, PDCD1, IVD, INPP5B, CTSE, NRG3, FSHR, RPIA, TUBA1C, SCN1A, ALKBH2, IL12B, DPH5, YWHAE, KCNK6, ADRA2B, STK17B, PTGIR, SLC25A22, GSTM5, PLAUR, OPRD1, ALDH1A3, PSMD11, MYB, FCGR3A, OAZ3, PTPRB, ACVR2A, PTS, SERPINC1, STMN4, LRP1, KCNA2, ANKK1, OR52J3, PVALB, RPS6KA4, GPR17, HTR4, OR52E2, PDE6G, INSRR, TNNC1, TRPV4, TRAPPC6B, NMUR1, EPN1, PRLHR, CHRNA10, EIF5A, THBS1, IL5, SLC6A3, P2RX1, HINT1, MAN2A1, ALKBH3, ITK, COX4I1, GJD3, HSD11B2, KIR3DL3, ALPP, IFNB1, TRAPPC3, TRPM8, CNR1, POLK, TRPM6, PDE4B, BGLAP, NTF4, TXN, PPP3CB, SV2A, CAT, EGLN1, RPL19, PSMA3, KIF1A, SORD, RNASE3, CDO1, PTGDR2, ALDH1A2, PI4KB, CUBN, FXYD2, MMP3, MUC1, EPCAM, KCNC4, IYD, LYZ, ZACN, ACACB, PDGFRB, PARS2, SIRT2, KAT5, GRIA1, GATM, PTAFR, ANO1, SLC47A1, GCSH, PRKAA1, UGT1A1, TNFRSF14, ROCK2, GIPR, CHST3, PCTP, CA6, CFLAR, CHUK, ST3GAL5, FDXR, DRD2, NAGLU, CCR9, IL11RA, CD1D, ADRA2C, CCKAR, CHAT, GDF2, F12, CAPNS1, ACACA, RNASE2, S100P, P2RY6, PRKAR2A, PTGER2, MSRA, TMEM43, TARS1, GABRR2, MAPK11, PTGER4, CHRNA2, PSME1, PPCDC, GLRA1, CYP2D6, PROM1, CKM, HLA-DRB5, SYT2, SHMT2, GPR3, FGF1, PPIA, GPR83, GP1BA, GCGR, CCR5, SSTR3, CD74, RAMP1, CRBN, EEA1, GABRA1, CLC, CA4, AMD1, MAP4, BBOX1, CLEC3B, LAP3, KCNMA1, UGT1A10, SCN2A, PIK3R3, NEU2, PTMA, IL1R2, RNASE4, TGFB2, DAO, SDF2, SLC7A4, CBR1, KCNK4, CES1, SCGB1A1, LIAS, PTPN11, PSMD8, MAPK8IP1, PPP2R2A, COX8A, EIF4E2, TNFSF13, ARL5B, FCER1A, SCN7A, RAB8B, C5AR2, CX3CR1, KCNJ3, CYP2C8, IFNAR2, CSF2RB, PPARG, LIG1, PTGS2, GRM6, PANX2, PSMC3IP, DPYSL2, GM2A, CCL2, EPM2AIP1, ADCY5, CASP8, SLC19A1, NDUFA12, EDN1, NT5M, SEC14L3, NGF, MGST3, GABRD, PGA3, CERKL, PSMB6, HS3ST3A1, MGMT, ITPR1, SEMA4D, AMPD1, PSMD13, CERK, GPR55, CCR2, LRP1B, GRB2, P2RX3, KCNK3, EIF2AK3, RPS6, APAF1, PI4KA, DUSP23, KCNJ6, B4GALT1, CYP2C9, COL18A1, HRH2, NTRK3, DALRD3, MS4A2, NR1H2, SELP, PYGM, KCNK1, HSD3B1, GOT2, KCNH8, C1QBP, ACVR2B, ALAS1, SIRT4, CHRNB1, NR1H3, SPG7, HTRA1, PSMA1, UQCR10, ALDH3A1, REG1A, SLC1A3, NCOA1, LCMT2, CRTC2, GPR37L1, PPIH, TNFAIP6, CAMK2A, CSNK2A2, GJA1, IPO11, MRGPRD, UBASH3B, PPP3R2, KCNH7, PPARA, RXRA, TNNT2, TCN1, ST14, MYH7, MAPK8, ITGB7, AGT, BCAR1, SLC7A9, GJA4, CMA1, UST, PLAU, KCNJ9, GJA9, NOTCH2, LCK, FOLR1, PRKCA, PMVK, CRHR1, GJD4, SCPEP1, PLA2G3, SLC28A3, CSRNP3, PSMB1, RAMP3, CYP4B1, NDUFB8, MTRR, XDH, LGR5, YARS1, SERPIND1, PSEN2, CMKLR1, MAP2K3, CYP26A1, PKD2L1, BACE1, FMO2, CACNA1I, FOLR3, TLL2, UMPS, BAG1, GJB4, CALCA, NOTCH4, CBL, CA12, PDE4D, TRPM7, GCH1, HDAC2, FGFR4, ARL3, SLC22A1, NDUFB3, ENO3, IL4I1, CMPK1, CAMK2G, RDX, UQCRC1, KCNIP1, PRKCD, IL1RN, HBB, HCN4, BLK, CTSL, TUBA1A, PDGFB, ADRB1, CD80, HDAC5, FOLR2, RARG, RPS6KB1, POLR1G, GLIPR2, IDI1, TNC, NMT1, PHGDH, SLC6A5, HIBCH, MTR, CXCR6, ITGB1, CHRNA1, KCNN3, CD3E, KARS1, MBL2, GAA, KDM5B, FTL, SETD4, PDE9A, F2, IL3, NARS2, BAD, PDE8A, PTPN22, AURKB, SLC6A1, ATF1, ESR1, PDE1B, ADSS2, CHRNG, RAF1, IDE, ACAD8, KCNA4, APOB, GLYAT, LGR4, CACNA1E, POLE3, AARS1, LGR6, THRA, ACBD4, KDM6B, CELA2A, C1QC, HTR3B, MYCN, SLC47A2, CHRND, PSMA6, TUBA3E, HTR1B, CSF1, NDUFB4, LPIN1, CASP5, POLA2, RHD, TOP1MT, MCAT, CA14, NMNAT1, CYP1A2, HTR1A, PARP1, LGALS9

Column: mmc2.xlsx-16_20pairs_expression_residuals-Unnamed_1
Caption: Supplementary data 2
Genes (14): BMPR1A, CHEK2, PTEN, FANCA, ATM, SDHA, APC, MUTYH, RECQL4, ERCC1, TP53, SDHB, NF2, SUFU

Column: mmc2.xlsx-16_20pairs_expression_residuals-Unnamed_2
Caption: Supplementary data 2
Genes (17): CAMK2G, PTPN22, TRAPPC1, SLC16A4, LIAS, PIK3C2A, TRAPPC3, RYR1, NR1H2, PPIH, ECE1, APRT, ASIC1, GABRD, KCNMA1, LPA, ADCY5
